Paper: PMC6677721
Source: Rummagene, which extracts columns of genes from supplementary tables. Genes are given as human symbols even where the study used another organism, and not in the table's order.

Column: 41398_2019_Article_521.nxml--Biomarker; 41398_2019_Article_521.nxml--Paroxetine
Caption: after treatment was significantly correlated with reduction in depression symptomatology for TNF-α (r = −0.**2**)  Correlations between changes in biomarkers at week 10 from baseline and changes in HAM-D total score at week 10 from baseline (full population, males and females separately)Full populationTNF-αIL-6IL-10PAI1activeBDNFMMP9TNFRIICRP
Genes (5): IL6, CRP, IL10, MMP9, BDNF
